Gene lists read by software from the paper's tables and supplementary files (Rummagene). Names were converted to human gene symbols, whatever the organism studied; row order is not kept.

Genes (28): ITGA6 SPMIP4 SEM1 AGAP1 SPP1 TWSG1 CSTB PLAAT4 SDE2 TM2D2 TNFSF8 IL2RA GZMB ORAI3 OIP5 ATP7A AIG1 ATP6V1D CIBAR2 DNAJB9 ABHD18 CTLA4 TNFSF10 PLEKHA8 FGGY POGLUT3 ZNF780A BTN1A1
Column: mmc6.xlsx-Feuil1-Unnamed_1

Genes (47): LENG8 METTL26 TRIM66 SPOCK2 ANKS6 RPS6KA2 CLDN15 IQCE BCL7C SAMD10 EPAS1 ZDHHC8 TAGLN THUMPD1 EME2 SIRT6 ID3 GIPR LTK ZNF862 ZFTA USP47 SHROOM1 SOX12 MT1F REC8 C12orf76 JOSD2 SLC25A45 SOCS2 CLIP2 PDHA1 NDUFAF8 PACS2 ARHGAP33 CRACR2B MT2A FAM229A MYO1E MAP3K6 PLCB2 BABAM1 CAV1 MT1E HGH1 SPATA2L GLI4
Column: mmc6.xlsx-Feuil1-Unnamed_6

Genes (33): GZMB RPN2 MCL1 PDHA1 DNAJB9 ERN1 THUMPD1 ID3 ITGB1 MAN1A1 HPRT1 CAV1 PRDM1 MAPK8IP3 EDEM1 LAMP2 ITGA6 SLC3A2 DERL1 ATP6V1D SDC1 HSP90AB1 CSTB IRF4 IL2RA HSPA5 IL21R SLAMF7 USP47 DDIT3 ATG5 LMAN1 LAPTM5
Column: mmc6.xlsx-Feuil1-Unnamed_11

Genes (342): MRPL19 EML3 STOM SLC25A6 GNA13 SLC43A1 CHMP2A CUTA RETREG3 MACO1 NCAPG2 HLA-B GPR108 SLC7A5 ITM2A NAT10 RFT1 KRTCAP2 TM9SF2 UQCR10 COPG1 ZNF460 RSAD1 ALG8 PRAF2 APH1B REEP4 BZW2 SIGMAR1 GPAT4 ESYT1 LPCAT3 MRPL21 RAB11B TMEM97 MRPS12 NDUFS2 MRPS9 STBD1 SLC35B2 NDUFA13 LDLRAP1 REEP3 ENDOD1 SLC35F6 DHCR7 TIMM44 SNAP23 SLC25A3 DAD1 SYNE3 ST7 RPS27A CEPT1 MRPS14 RER1 NCLN MBOAT7 SEC22B MRPL58 CIT MGST3 SLC7A11 MFGE8 RAD18 TAP2 ACSL5 SLC2A1 LAMTOR1 GNAS MRPL39 SPCS2 SUN1 SLC35H1 TMEM41A AGPAT5 TSPO THEM6 COPA TUBB6 BCL2 HACD3 B4GALT3 CXCR4 DDOST NFAT5 ABCG1 MRPS31 SLC3A2 RAP2C SATB2 MRPS2 ABCC1 OXA1L GMPS FLOT2 MAGT1 SLC37A3 RNF26 TMEM43 GALK1 PDHA1 SLC35B3 IST1 GPR155 STEAP1 HACD2 RAB27A MRPS24 NDUFA11 POC5 SEC61A1 DERL1 GIMAP2 PTCD3 FTL ATAD1 TM9SF4 AGK RARS1 SLC38A1 KANK1 KLC1 MRPL22 MRPS18B SDHB SSR3 SLC25A11 ATP6V0D1 MAP1B SEC61G RALA TAP1 AUP1 CENPB RTN3 CLPTM1L PML ATP1B3 SLC35E3 AIFM1 STARD3NL CDIPT SLC1A4 HLA-A MCOLN1 SYS1 LAMTOR3 ZCCHC8 PSME2 ALG3 SLC25A10 SURF4 ARL8B PIEZO1 CD70 VWA8 LMAN1 GANAB RAB2A MTCH2 ADAR GNAI3 STEAP3 CPT1A POLRMT SLIRP MRPS26 HADHA VDAC1 DHCR24 STOML1 PDHB HK2 DVL3 MRPS34 HYOU1 GMNN ADGRE2 SLC38A2 SLC35F2 CYB5R3 QPCTL RAB1A MFSD1 ATP6V1B2 CYB5B STT3A SLC38A5 SQOR MRPL43 TMCO1 RNF149 VMP1 SYNGR2 ATP6V1A MYADM LAMTOR2 SLC16A1 HAT1 HNRNPF ATP5MF MRPS35 ALDH1B1 MT-ND4 LYN PAWR CAV2 TOMM70 TMEM245 TM9SF3 DAP3 DERL3 SLC66A3 CAV1 SLC27A4 CNOT4 VLDLR MGAT2 SLC39A14 PELP1 TM7SF3 RAB3D APMAP MRPL38 ZDHHC17 CHP1 MAN1A1 VDAC2 MRPS27 FLOT1 MRPS7 ATP5PD GLB1L2 SLC12A6 MRPS15 PTDSS1 CAPN7 ATP1A3 OSTC NAMPT TMEM126A MT-ND1 KIF5B SLC5A6 TLCD1 MGST1 RABL3 BST2 SLC16A10 SEC61B HAX1 SLC35E1 CARS1 HERC2 SLC25A4 PIGO COXFA4 ATP2A2 PCNA RAB18 NRAS RAB7A SRPRB YIPF3 SLC35B4 KDSR SLC25A17 EI24 FYN NDUFS1 WDHD1 LMBRD2 JAK1 EBP RPN2 SLC25A19 TMEM33 TMX1 TRIM28 ATP5MK CPVL TCIRG1 SAR1A PLP2 MRPS28 SERPINH1 ALOX5AP SARM1 VKORC1 SYNE1 KARS1 MRPS5 TIMM50 TMED9 SLC43A3 VDAC3 TFAM SCAMP3 CDT1 PLD6 TMEM165 PDK1 COPB1 SLC7A1 QSOX2 SLC25A13 YIPF4 MSANTD2 TMEM120A MRPS16 RAB6A ATP6AP1 YES1 TMPO LBR HS2ST1 CSK MRPS11 VAPA MRPS23 MRPS22 FAR1 ATP6V0A1 FLII RPN1 GLG1 HSD17B8 YIPF5 SMPDL3B PRKDC NAXE TECR LRRFIP1 BPNT2 SRD5A3 GALNT2 ARMCX3 RAD54L2 SUN2 MCM3 SYNE2
Column: mmc7.xlsx-Feuil1-Table_S6_List_of_proteins_interacting_with_Cav-1_obtained_by_affinity_purification_-_mass_spectrometry_LFQ_intensities

Genes (34): PRDM1 IL2RA PDHA1 RPN2 HSPA5 LMAN1 MAN1A1 MCL1 IRF4 GZMB LAPTM5 ABL1 CAV1 LAMP2 DERL1 CSTB SLAMF7 THUMPD1 IL21R DNAJB9 ATP6V1D ID3 HPRT1 SDC1 EDEM1 ERN1 HSP90B1 DDIT3 ATG5 SLC3A2 MAPK8IP3 ITGB1 ITGA6 USP47
Column: mmc8.xlsx-TaqMan_Gene_Expression_Assays-Gene

Paper: PMC13682384
